Paper: PMC10970593
Source: Rummagene, which extracts columns of genes from supplementary tables. Genes are given as human symbols even where the study used another organism, and not in the table's order.

Column: ijms-25-03087.nxml-Table_3-Gene
Genes (8): BCL2, DDIT4L, EGFR, ETV5, FGFR3, HIF1A, ID1, SLC32A1
